Gene lists read by software from the paper's tables and supplementary files (Rummagene). Names were converted to human gene symbols, whatever the organism studied; row order is not kept.

Genes (15): ALKBH5, FTO, HNRNPA2B1, METTL14, METTL16, METTL3, TRAPPC1, VIRMA, WTAP, YTHDC1, YTHDC2, YTHDF1, YTHDF2, YTHDF3, ZC3H13
Column: biomolecules-13-00273.nxml--Regulator
Caption: has been established to be regulated by methyltransferases (termed “writers”) and demethylases (termed “erasers”) (**Table 1**)  The biological function of m6A regulators in RNA metabolismMETTL3METTL14METTL16WTAPVIRMA(KIAA1429)RBM15/15BZC3H13IME4MUM2FTOALKBH5YTHDF1YTHDF2YTHDF3YTHDC1YTHDC2eIF3IGF2BPsHNRNPA2B1HNRNPC/G

Paper: PMC9953413
